Source: Rummagene, which extracts columns of genes from supplementary tables. Genes are given as human symbols even where the study used another organism, and not in the table's order.

Genes (23): ETV6 GATA1 ASXL1 IDH1 GATA2 EZH2 GNAS ATM CHEK2 BCOR IDH2 FLT3 GNB1 CALR CSF3R JAK2 DNMT3A BCORL1 BRCC3 CBL KIT CEBPA BRAF
Column: 40164_2025_718_MOESM1_ESM.docx-3-Gene

Genes (22): STAG2 PHF6 RAD21 WT1 NOTCH1 XPO1 STAT3 PPM1D NF1 SETBP1 PTPN11 NRAS MPL NPM1 SF3B1 RUNX1 MYD88 TET2 TP53 U2AF1 KRAS SRSF2
Column: 40164_2025_718_MOESM1_ESM.docx-3-Gene_1

Genes (234): POU4F2 CYP8B1 MST1 SCUBE3 STAG2 LRRC74A EZH2 NR3C2 TNFRSF14 TBC1D19 USP22 EFHD1 NSD1 U2AF1 TLE6 PAX7 CX3CL1 ALKBH4 ALDH8A1 NBN FMN2 SRRT TPR NCAPH2 TAF5L PID1 KLHL8 FLT3 RNPC3 ZSWIM4 NF1 DDI1 KCNQ3 AAK1 OR2A2 FDXR ANK3 ATP10A XKRX COL6A3 BOD1L2 STAB1 IFT46 MBD3L2B LAMA2 CBL IDH2 NPTX1 USP9X OR2A14 SPATA13 CXCR1 WT1 SCN1B CPZ CHEK2 CCDC74B PRDM13 NUTM2F RBM10 SMC3 CRIM1 PPP1R12A CDH20 CD207 FAT1 ATP10D DUSP3 COL6A5 PHF6 OR1S2 TOP6BL PARP11 PBOV1 THSD7B APOB PKHD1L1 FAT3 EPHA5 OR1S1 MALRD1 ALDH5A1 IL1RAPL1 SERPINB13 POPDC2 SRCAP TET2 APELA ADGRL4 ASPSCR1 GAB4 ADSL TANC2 MAEL PIK3C2A PHIP ADAMTSL1 SYF2 AR RNF216 OR1M1 PTPN20 CHAF1B ITPR1 LRP1B NRXN1 NFATC1 CYP2A13 LOC101059915 NFE2L3 NWD1 CDON NBEAL2 RAD21 OR10G7 KATNIP CPAMD8 ADGB PTPRZ1 SIRT7 BTBD6 EIF2B4 SYNE1 RPAP3 CEBPA PCLO PTPRD ARV1 KLK9 GEMIN7 CPSF1 GBP1 KRAS MYO18B TTLL2 NRAS ANKRD26 TTN OR5T2 GATB TNFRSF1A ANXA7 PEG10 OR5H1 ZNF587B NEXN FOXN4 OR2AG1 ACSBG2 SEPTIN7 CORO1A SGTA TNFRSF10D ASAP1 USP19 CRB1 COL5A1 OR8I2 ZNF236 SF3B1 SLC24A5 AHI1 FUT6 RGS9 LDHC IFNA8 WDR6 SETD2 TEX15 UGT2B7 MAGT1 FAT2 PAWR USP48 RINT1 RAB2B PCDHGA2 TERB2 PPP3CA PCDHB8 BPGM STIM2 FANCM ZBTB45 WDR81 H2AC11 SYCP2 KRT26 NEFH TMEM128 ZNF416 ZBTB17 OR10G9 OR10G8 PTPN9 NFE2 ALPL ABCC8 AZGP1 WASHC2C LAMB4 DHX30 SLC38A12 SETBP1 SLC6A15 RYR3 RGPD8 SORL1 DENND2C BCORL1 SNAPC4 ADAMTSL3 HSPA1L ZNRF4 ZNF213 MLLT6 FEM1A PKD1 KMT2C DNAH11 XKR4 TREML4 SLC22A10 KIT HDX WDR17 CLMN IDH1 RASGRP2 STING1 BRCA2 MAP3K21 MT1F OR7E24
Column: 40164_2025_718_MOESM2_ESM.xlsx-S6-Unnamed_3

Genes (15): ZBTB17 CDH20 ABCC8 FAT3 TAF5L ZNF213 PCDHB8 RBM10 ZSWIM4 TNFRSF1A CDON TTLL2 SNAPC4 FLT3 ADGB
Column: 40164_2025_718_MOESM4_ESM.xlsx-01A-Unnamed_4

Genes (11): TNFRSF1A ADGB CDON TAF5L TTLL2 SNAPC4 ZBTB17 RBM10 ZSWIM4 ABCC8 FAT3
Column: 40164_2025_718_MOESM4_ESM.xlsx-01B-Unnamed_4

Genes (15): CDON CDH20 TAF5L FAT3 PCDHB8 ADGB ABCC8 ZBTB17 GBP1 ZNF213 TTLL2 TNFRSF1A SNAPC4 ZSWIM4 RBM10
Column: 40164_2025_718_MOESM4_ESM.xlsx-01C-Unnamed_4

Genes (13): RAB2B KIT RINT1 PKHD1L1 RASGRP2 RNPC3 ZNRF4 TPR FLT3 NPTX1 H2AC11 NEFH KATNIP
Column: 40164_2025_718_MOESM4_ESM.xlsx-02A-Unnamed_4

Genes (10): ZNRF4 RAB2B RASGRP2 RNPC3 ASAP1 NEFH RINT1 KATNIP PKHD1L1 KIT
Column: 40164_2025_718_MOESM4_ESM.xlsx-02B-Unnamed_4

Genes (12): FLT3 PKHD1L1 WT1 KATNIP RAB2B RASGRP2 NPTX1 TPR NEFH RINT1 ASAP1 RNPC3
Column: 40164_2025_718_MOESM4_ESM.xlsx-02C-Unnamed_4

Genes (20): MALRD1 SRCAP CPSF1 NF1 SCUBE3 EPHA5 DENND2C TMEM128 WDR17 NR3C2 CHAF1B NRXN1 THSD7B ALPL ALDH5A1 FUT6 WDR6 RYR3 ZNF587B CRB1
Column: 40164_2025_718_MOESM4_ESM.xlsx-04A-Unnamed_4

Genes (19): EPHA5 WDR6 RYR3 NF1 ALPL CHAF1B SCUBE3 CPSF1 CRB1 NRXN1 SRCAP WDR17 THSD7B MALRD1 NR3C2 FUT6 ALDH5A1 TMEM128 DENND2C
Column: 40164_2025_718_MOESM4_ESM.xlsx-04B-Unnamed_4

Genes (14): KLHL8 ITPR1 SGTA ADAMTSL1 NFATC1 DMKN ADGRL4 MLLT6 GAB4 PTPRZ1 VSIG10L NUTM2F PAWR XKR4
Column: 40164_2025_718_MOESM4_ESM.xlsx-05A-Unnamed_4

Genes (11): ITPR1 ADAMTSL1 MLLT6 PTPRZ1 ASPSCR1 CX3CL1 XKR4 PAWR GAB4 KLHL8 NUTM2F
Column: 40164_2025_718_MOESM4_ESM.xlsx-05B-Unnamed_4

Genes (25): CRIM1 SLC38A12 ASPSCR1 WT1 NUTM2F ITPR1 XKR4 SGTA KLHL8 GAB4 DMKN CX3CL1 DUSP3 PAWR CORO1A PTPRZ1 FMN2 SPATA13 ADGRL4 ADAMTSL1 ALDH8A1 SIRT7 AAK1 NFATC1 MLLT6
Column: 40164_2025_718_MOESM4_ESM.xlsx-05C-Unnamed_4

Genes (11): NCAPH2 NFE2L3 ZNF236 NRAS FDXR PEG10 TOP6BL USP48 BCORL1 TLE6 OR10G8
Column: 40164_2025_718_MOESM4_ESM.xlsx-06A-Unnamed_4

Genes (6): ZNF236 PEG10 LDHC NCAPH2 BCORL1 TLE6
Column: 40164_2025_718_MOESM4_ESM.xlsx-06B-Unnamed_4

Genes (26): NBN POU4F2 NF1 CCDC74B DDI1 TEX15 CPZ DHX30 NSD1 ADSL ANK3 PCLO FLT3 FAT2 FAT1 TET2 COL6A5 PID1 DNAH11 NRAS NEXN KIT SRRT FEM1A SLC22A10 WDR81
Column: 40164_2025_718_MOESM4_ESM.xlsx-07A-Unnamed_4

Genes (15): TET2 NSD1 DHX30 POU4F2 CPZ COL6A5 DDI1 WDR81 FAT2 NBN SRRT NEXN DNAH11 ADSL TEX15
Column: 40164_2025_718_MOESM4_ESM.xlsx-07C-Unnamed_4

Genes (10): PTPRZ1 FLT3 COL5A1 RGS9 POPDC2 XKRX ADAMTSL3 PTPN9 MAGT1 LAMA2
Column: 40164_2025_718_MOESM4_ESM.xlsx-08A-Unnamed_4

Genes (22): CYP8B1 SORL1 LAMB4 ATP10A EIF2B4 SMC3 ANXA7 IFT46 USP22 KRT26 PHIP TTN ARV1 STIM2 PAX7 COL6A3 CD207 EFHD1 LRP1B NWD1 KRAS SCN1B
Column: 40164_2025_718_MOESM4_ESM.xlsx-09A-Unnamed_4

Genes (21): ARV1 SORL1 IFT46 SMC3 ANXA7 NWD1 EIF2B4 ATP10A LRP1B PHIP USP22 SCN1B LAMB4 STIM2 COL6A3 PAX7 CYP8B1 KRT26 TTN CD207 EFHD1
Column: 40164_2025_718_MOESM4_ESM.xlsx-09B-Unnamed_4

Paper: PMC12570578
